Paper: PMC7603494 (part 2 of 2)
Source: Rummagene, which extracts columns of genes from supplementary tables. Genes are given as human symbols even where the study used another organism, and not in the table's order.

Column: 41467_2020_19353_MOESM8_ESM.xlsx-Overlapping_genes-Unnamed_29
Caption: Esrrb ChiP-seq data26, we considered only Esrrb-bound genes (Supplementary Fig. 4c and Supplementary Data **5**)  Supplementary Data 5
Genes (415): P2RY2, ARK2C, SH3GL2, KRT18, ITPKA, KLF2, SDC3, SLC43A1, SGK3, COL4A2, DLGAP3, TMEM150C, PLEKHO1, TGFA, TMPRSS13, TGFBR3, HIVEP2, VGLL4, TNS4, DPP4, KCNA6, TBXA2R, PCSK6, MORC1, DRGX, SORT1, S100A10, SFXN5, PITPNM2, ARRB1, LTBP3, SULT6B1, PIK3R3, SLC9A9, OBSL1, PXDN, NR5A2, WNT3A, TST, JAM2, SYNGR3, ABHD14B, CTNND2, PLA2G3, RAB31, ABCC9, SP8, LIFR, SLC5A5, ABHD2, SHB, EML6, MARVELD2, ENHO, TCL1A, ARL4C, ARHGEF16, SLC27A3, GULP1, GRIN2D, MARCO, CHST15, ZFYVE28, MYOF, ELOVL4, PEG10, NFASC, NR0B1, MAS1, KCNIP3, ST8SIA3, SGK1, JAG1, RERG, PHACTR3, MAFB, FHL3, ERBB2, CD37, FARP1, FLNC, CRMP1, FBXO41, DUSP3, RAB25, PLEKHH3, CAPN2, MATK, TRIM67, YES1, ARC, FHDC1, NFATC2IP, CCBE1, MYH10, PLXND1, LBH, CTHRC1, PIP5K1B, TGFB1, COL4A1, MFHAS1, SETD7, ILDR1, HPSE, ARHGEF4, RHOU, GDAP1L1, KLF4, MXRA7, SPEG, VAT1L, TET2, THEM5, MYB, WNT11, TSPOAP1, RPL10L, SLC4A3, GGT7, COL2A1, CD248, MATN2, OLFM1, KLF14, SLC6A17, SH3RF3, METRNL, PLA2G10, SLC16A7, EPHX2, SSBP3, DAAM2, BIK, HTR3A, PER2, FOSL2, CTDSPL, LRRN4, NKX6-3, KIFC3, CASQ2, MICALL1, FAAH, CLDN6, SOX7, CNTN2, EGFL6, RHBDF1, CGN, OLIG3, FST, VSTM2B, SLC6A13, BIN1, DKK3, PTPN9, TLCD5, CAV2, SLC17A9, PDE10A, ESPN, ISG15, SALL1, NT5E, NID1, RFX2, DENND2D, TBXT, MX2, NMNAT2, IGFBP5, ABCB9, NMI, WNT8A, FNDC5, PSMB9, AP3B2, DBN1, SOX13, SYT13, RALGPS1, SLC22A17, FAM171A2, EDN1, NTN1, CLIP1, SETBP1, RAB3B, TMEM151A, SYT11, MEGF6, IRX3, FOXB1, PIP5KL1, CEBPA, TSPAN12, PDLIM7, C1QTNF1, DAGLA, SLC30A3, FZD10, PHLDB1, SYNM, RGS17, DLL1, BAHD1, RTL6, GCNT4, SHISA6, COBLL1, NAPEPLD, SLIT2, EMB, SPP1, JUND, ASPHD2, IGDCC4, ARAP3, LEFTY1, ITPRIPL2, FGD2, TTLL7, FRAT2, CREB3L2, HIP1, TMOD2, POPDC3, MINDY1, FBLIM1, MYRIP, AGPAT4, BMP8A, LRRIQ4, PIK3C2B, STAT5A, TMCC3, STMN2, KLF7, SAMD4A, CHD3, FKBP14, IGLON5, SOX2, KLHDC7A, TM6SF1, GLIPR2, AFF3, IER5, EMILIN2, CMTM8, KATNAL2, FRMD4B, ELFN2, RIPK4, ALPL, ARHGAP27, OSM, EBF3, CNNM1, HAPLN4, SPRY2, NES, PIPOX, FGF17, RNF144B, EVX1, PLCL2, GBP2, DUSP9, LETMD1, EFNB1, SLC16A9, GDPD5, SRGAP1, BHLHE41, BDH1, LSR, OLIG1, SLC40A1, LRRC8C, FZD2, FOXI3, ADAM19, RIMKLA, ITGA3, HES6, KIF21A, SORBS3, RHOBTB3, ACTN3, FOXP1, GRIA3, CASTOR2, PPP1R1A, GTSF1L, DUSP5, BAHCC1, CREB3L1, JAKMIP2, EGFR, NFIB, OCLN, CLDN9, VGF, COBL, PRTG, KCNH2, PMEPA1, ESRRB, ULK1, BICC1, CBFA2T3, SLCO3A1, BCAN, SLC4A5, JPH3, DDC, PTPRS, SLCO5A1, OSBPL10, MARVELD3, SAMD14, UCHL1, TSPAN33, CFH, FLT4, PLCH2, BCORL1, FBP1, PHC2, KLF6, ARHGEF17, ABCG1, PTPN18, ANXA3, STARD10, RUSC2, ARNT2, DUSP4, IRX2, RASEF, ECEL1, COL5A3, GPRC5C, FSTL1, KIT, GPR153, TRPV4, MRC2, APOBEC2, GRIK5, MPPED1, TMEM125, SHISA4, TMEM37, NDRG2, CHST8, LOXL1, TENT5B, PRR7, LRP1, EFHD2, SHANK2, BCL11B, DNAJC6, PERP, ASPG, GPSM1, RIN1, KIF1A, SEMA3F, FOXJ1, IL6R, CHRD, LTBR, PPP4R4, CRTC3, CDX2, PCDHGC3, KLHL23, MET, GPC1, LEFTY2, TTC7A, GAS6, LRRC34, MITF, TMEM145, TMEM98, CACNA1H, TMEM130, MANBA, PRUNE2, JAK3, TDRD12, SH3RF2, CRIP2, CNGA4, SCN3A, ACCSL, TDRD1, LRRC32, GPR183, DDR1, CAP2, IGF2, GPR27, NACAD, SH2D4B, STK39, FUT9, MOBP, APC2, CHRNA4

Column: 41467_2020_19353_MOESM6_ESM.xlsx-Ch_TCF3_up_and_binding_Overlapp-Unnamed_1
Caption: epithelial polarity, we compared the transcriptomes of CH- versus DMSO-treated ES cells grown in **3**  Supplementary Data 3
Genes (401): EML6, ALPL, S1PR1, DMTN, FGF8, LHPP, ZFHX2, APOF, CHD3, THEMIS, KAT6B, HOXA3, SLC30A2, SP5, ISG20, LEFTY2, SMARCD3, IFIH1, RAC2, NT5E, GNA14, FN1, TAC1, UHRF2, FREM2, KCTD6, IL6ST, IL17RD, GGH, COL6A5, IFI27, PITX2, CX3CL1, PCDHGC3, FSTL1, TXLNB, ACCSL, PRUNE2, NMI, GAD1, TSPAN18, FAM25C, SLC18B1, MANBA, HMCES, GJA4, ANXA1, GBP4, ITPK1, BACH2, FAM53B, MORC1, LDLRAD4, SPTLC3, ADGRG5, CTTNBP2, OPLAH, CLDN15, CDX4, TCL1A, XPNPEP2, PORCN, ARID5B, FLRT3, POF1B, HNF4A, MYH7B, CD244, TRPS1, MRAS, PPIC, SLC17A9, HOXC4, ATP2B4, GJB4, SLC6A7, MX2, SALL3, WNT8A, CFH, NIPAL1, PRR18, EDN1, JAK3, HOXA7, ECHDC2, SULT6B1, IL2RG, NGFR, NPHS1, ULK1, ADGRG6, RAB29, SRSF12, RSPO3, STMN2, OAT, ZC3HAV1, KLF4, MOBP, MITF, SOX2, COBL, HOXB8, TNFRSF19, FUT9, EPHA4, LIX1L, MEP1B, HES7, ZEB1, TRIM61, LRRC66, EFNB1, SMAD7, IRAK4, TAGLN3, FOXD1, ZNF296, LETMD1, CASQ2, LHFPL2, DNAAF3, SH3BGR, COL11A1, PCDH11X, APOD, CALHM5, SH2D4B, DPPA3, RASGRP1, HOXB13, ENO4, CSRNP3, SDR9C7, NPL, LIPC, GJB3, ILDR1, RPL10L, SCN3A, PIP5K1B, NKX6-3, BNC2, ST8SIA6, AKAP6, EXOC3L2, ST8SIA1, HOXB1, MFSD2B, SLC9A9, GPR83, PIK3C2B, ERAP1, TEKT1, TUBB2B, ADAM12, TNNI1, TMEM117, SLIT2, TFCP2L1, ABCA1, ITPKA, ABCC2, TENM1, EPS8, TTYH1, ANXA3, KYAT3, TMEM156, RELB, STEAP1, PLA1A, ISM2, PDGFC, MYO1A, RERG, MCC, MYO3B, NHSL1, CAMKK2, MPC1, MYH13, NID1, MLLT6, SPP1, PGA5, SCARA5, EGR1, SLC29A1, NOTUM, LY75, CDX1, BST1, PTGR3, HTR5A, CFAP91, PDGFA, NR0B1, OSM, HOXD9, TSHZ1, OLIG3, WNT5B, MC5R, SERPINB9, THEM5, MOB3C, ESRRB, SLC16A9, TCEA3, TGFBR3, YES1, SOX21, PLA2G4E, RIGI, BDH1, NTN1, GALNT4, TGFB1, DMGDH, FILIP1L, GJC1, HTR7, MOK, PGAP6, SATB2, AP3B2, PDZRN4, TRIM67, RNF182, PEG10, ADCY2, ABHD2, ARG1, LIFR, TRPM1, GBX2, NKX1-2, CWH43, DLGAP3, VIM, LAPTM5, KLF2, POPDC3, TNRC18, HSPB1, PRDM14, IRAK3, RFTN2, APELA, GRSF1, WNT3A, CPNE5, SLC5A6, GPRC5A, NR5A2, EPHA2, TRH, TFAP2A, GLIS3, RUSC2, KLHL13, BTN1A1, SH3GL2, CEP55, ELK3, SEPTIN1, POFUT3, CNPY1, MOGAT2, NRP2, SH3PXD2A, DKK3, MYL11, GBP2, KCNV1, ST3GAL6, PPP4R4, HOXA1, GCNT4, CPXM2, GLI2, SLC15A1, KIF5A, RBP1, CEP112, MYOF, IFNGR2, ADGRD1, ITGAL, ZYG11A, ADAM19, SHE, UBXN2A, ACSM4, SAT1, BHMT2, NANOS3, IL6R, SLCO4C1, CCBE1, NODAL, DNAJC6, LEFTY1, SCN2B, LAMA1, CRISP1, CPT1A, ZFP42, CD80, TRIML1, TRIML2, EOGT, IRGM, CDO1, EN1, HTR1B, EBP, GDF3, ITGA1, KIFC3, FZD10, NT5DC3, KIRREL2, GSS, MYBPC3, CALB2, CADPS2, SP8, PLAGL1, FHL1, JAM2, TTPA, LRRC15, GBP7, PTGS1, FRMD4B, EVX1, KRT23, S1PR4, TCP11X2, SLC2A7, RTP2, ALDH1A2, KIT, DCSTAMP, PCSK1, MAS1, TTC28, MAML2, SEMA4F, DDAH1, CCDC141, CASK, TBXT, PDGFRL, PGLYRP1, ROR2, NEDD9, FOXB1, PLLP, LIMA1, TNNI3, AHSG, SPIC, MIXL1, VANGL1, CREB3L2, CABS1, CHST15, TNS4, GBP5, LAX1, EPHX2, CNGA4, KLHL32, ALOX15, DNAH8, FGF17, ZFPM2, TBX3, AXIN2, MGAT5, PHC2, CDX2, LGALS8, BTLA, DKK1, CAVIN1, NLRC4, PLCL2, CFAP61, HOXB9, STYK1, SDCBP2, PECAM1, JAG1, IRX2, RFX2, M1AP

Column: 41467_2020_19353_MOESM6_ESM.xlsx-Ch_TCF3_up_and_binding_Overlapp-Unnamed_6
Caption: epithelial polarity, we compared the transcriptomes of CH- versus DMSO-treated ES cells grown in **3**  Supplementary Data 3
Genes (291): SPN, DAPP1, DHTKD1, ZHX1, SLC11A1, AP1S2, DRAM1, RPL39L, KLK1, SPRY4, MTUS1, PNMA5, MCF2, ZYG11A, CSAD, NID1, ACAA2, YES1, ESRRB, SFXN2, AK7, PRSS35, TNNI3, ABCC5, UBTFL1, CLSTN3, CDX1, TEX14, PRELID2, EFHC2, COX7B2, NAPEPLD, MYO1F, FAM81A, GPRASP2, APOM, EBP, DRC9, SGK3, AFG1L, PPM1J, FXR1, A2M, SOX17, ANKRD33B, KIF20B, VEGFC, VPREB1, SFRP1, BLNK, DAZL, PPP1R14D, MYOT, CABP4, HAP1, FCGR2B, SEMA4A, TRPS1, UCP2, HAL, EGR1, GJC1, MAPT, PRSS50, ITPKA, LRRC2, STMN3, TFCP2L1, KAT6B, ADPRH, GSTA3, PLEKHG1, COXFA4L2, GTSF1, MANBA, CMKLR1, ETV4, CAMK1D, ADAP1, ZFP28, AK4, KIT, SLC6A1, TET2, SLC6A8, CEACAM20, CIDEA, TBC1D19, CTSH, CLCNKB, AARD, GPAT2, KAT2B, PITPNC1, PAX8, SMYD1, INO80, CPT1A, HSF2BP, ANGPTL4, PDHA2, TCL1A, NFIB, SLC5A1, PRMT8, PFKP, PURA, PLEKHA4, DCLK3, PDE9A, SHF, TST, MRAS, SCML2, GPR160, HORMAD1, SLC37A1, SLC29A3, AMPD3, SLC4A5, AFF1, PRKCA, EGFL6, LGALS3, SMC1B, RINL, NAB2, LIMA1, FETUB, LRRC31, ECH1, TRH, STAT6, TTC29, RCSD1, GALNT6, SLC66A2, EXOC3L1, RYR3, TRIM63, NID2, LRRIQ4, TNFSF13, SLC38A5, UTY, MCM3AP, SPATS1, RPP25, DDX3Y, NANOG, PARVB, ARHGAP30, TTC39B, AGTPBP1, CALHM5, CUBN, SALL3, TMEM40, GPA33, TRIML1, ACP6, BBS2, TBX3, RIGI, SMARCAD1, CNPY1, ILDR1, JAM2, FUT9, PLA2G4E, NR5A2, MAGEA4, NR0B1, NT5E, PLA1A, FAM25C, AS3MT, APLP1, RNF17, NCOA1, IL34, MINDY1, NPL, KLF2, CHRNA9, MLH3, AOAH, HSD17B14, PTGER2, ZFP57, CISD3, SERBP1, SMTNL1, PKHD1, SNAP91, ACCSL, CLCA4, COBL, CNNM2, TKTL1, KLB, MYL11, AASS, SOHLH2, MLANA, CATSPERD, DENND2C, SLC25A20, TRIM7, SRGN, CDYL2, POLA1, PAPOLB, STAT5A, RAPGEF3, NTN1, MORC1, MITF, AIRE, PRAMEF12, ATP12A, RSPH4A, MMRN2, PDGFRA, KIF14, APOC1, TFEC, FHOD3, GRSF1, CD68, GPX2, LIFR, SLC15A1, ST8SIA6, PDCL2, NKX6-3, KLF4, TCF4, TPK1, LAPTM5, DLC1, KYAT3, SLC47A1, CABP1, KLF15, DPYS, NXF3, TTPA, TUBB2B, DLGAP3, NAPSA, FZD5, KLHL10, EPHX2, GJB5, FKBP6, OOEP, LRRC34, PZP, ADAM23, TLE5, ZP3, SMARCD3, NOTCH4, FEZ1, BDH2, SULT6B1, BCAT1, SORD, PRDM14, DDC, LAMA1, DCBLD1, INHBB, RTKN, ALPL, MICAL1, MSRB2, SLC17A9, SPIC, NSG2, GLI2, SKIC3, ADHFE1, UBXN2A, TULP2, MYO1G, KCTD8, INPP5D, CNTNAP2, ACAP1

Column: 41467_2020_19353_MOESM6_ESM.xlsx-Ch_TCF3_up_and_binding_Overlapp-Unnamed_9
Caption: epithelial polarity, we compared the transcriptomes of CH- versus DMSO-treated ES cells grown in **3**  Supplementary Data 3
Genes (47): JAM2, LAMA1, PLA2G4E, PRDM14, UBXN2A, COBL, TRPS1, RIGI, PLA1A, SLC17A9, KLF2, TBX3, ILDR1, SPIC, GLI2, TFCP2L1, NTN1, ESRRB, YES1, NR5A2, TTPA, CDX1, KLF4, EPHX2, KIT, TUBB2B, FUT9, NT5E, MANBA, ACCSL, MORC1, GJC1, NPL, ALPL, EBP, LIFR, LIMA1, ST8SIA6, TRH, GRSF1, SALL3, DLGAP3, SLC15A1, MITF, NR0B1, TRIML1, CNPY1
